Paper: PMC11995180
Source: Rummagene, which extracts columns of genes from supplementary tables. Genes are given as human symbols even where the study used another organism, and not in the table's order.

Column: IMT2-4-e70014-s001.xlsx-S3-Table_S3_The_list_of_301_chimeric_RNAs_which_exhibit_differential_read_counts_between_tumor_and_adjacent_normal_tissues
Genes (275): CKS1B, NSUN4, GLYCTK, TMEM33, RAB3B, STYXL1, PMS2, PIAS1, BLOC1S1, ERV3-1, FEN1, ACSS1, CDC50A, MIDEAS, GUSB, KDM4A, JUND, CHFR, NF1, MUSTN1, ZSCAN31, EIF4E, VPS51, NPDC1, YARS2, DUS4L, GPR160, CPNE4, DTX2, PAQR5, SUMF1, ABCA10, SLC25A16, RPL26, COL4A1, NUP160, DCUN1D2, ECD, PGAM2, TMC3, AZGP1, POLA2, DCTN1, NPEPL1, HNRNPA1L2, ASNS, ZNF772, UBE2Q2, FOXRED2, LDLRAD3, RBAK, UBA2, RECQL4, LRRC49, MSMB, ZNF605, CARMIL1, RBPMS, ANO7, TRIM61, CCT6A, CTNNBIP1, SMC1B, ZW10, IL3RA, AIG1, GXYLT2, GKAP1, OTUB1, HIGD1A, SIGLEC8, PTPN2, ADAP2, FXYD6-FXYD2, RAB6C, MBD1, COMMD1, TSTD1, LYPLA1, UBE2D2, ZNF155, CCDC127, ACP1, DMC1, MRPS31, KANSL1L, HERPUD1, TIAM2, HSPE1, CD5, SUGT1, SLC45A3, E4F1, INCA1, EMC3, CACNA1C, RARB, DSCC1, DUSP18, NDUFB8, WDR70, TMSB4Y, TLE3, CATSPERB, USP4, SF3A2, CREB3L1, RNF125, ANKRD12, ZNF628, MANBA, TTC19, TCTN2, SLC35E2B, GRPR, CSPG4, NGRN, MED8, RNF123, ZBTB7A, TMEM45B, BCLAF1, CEACAM20, PRKAA1, COX20, PLEKHO2, MALRD1, FKBP7, PEX19, CTPS2, TNS1, CD2AP, LRIG1, COQ8B, IGFL3, EAF2, AASS, STAT2, SLC10A5, SYS1, SFT2D2, PACSIN2, CFAP300, FBXO42, URGCP, SAMD5, CCDC7, SLC1A1, FARSB, IGSF5, ZNF343, EVC, DUSP5, GALT, HILPDA, TOMM5, PPHLN1, SERPINH1, PSTPIP2, CCDC15, PPCS, MYO18A, ARL4A, CEMIP, EIF5A2, KIF1C, DUS3L, TCFL5, PPP6R2, TMEM101, LTN1, BOLA2B, SLC7A5, PNO1, SCNN1A, AKAP13, SLC23A1, QPRT, RPS10, SLC9A3, ZDHHC3, ZNF699, FBXL19, CHCHD2, FLCN, PRXL2B, CPVL, POU2F3, ASL, ADGRL1, ZNF662, ACOT9, FKBP1C, PDCD6IP, TAF6L, BCL7C, XKR6, SSH2, RAD51D, PPP1R12B, CHRM1, RAB3IP, TACSTD2, RPL3L, ERCC6L2, HIC2, TBCEL, UQCRQ, HNRNPUL2, SPATC1L, MED13L, SNUPN, ATP6V1C1, AGO4, COQ7, COL7A1, SMG5, GTF2F1, CAPZB, TMX2, PDXK, KSR1, DHX29, ENTPD4, DMPK, MOB3B, MPHOSPH10, ENTPD5, NKAIN1, BPTF, SLC22A23, TMED3, PRPF8, KATNAL2, ABCG1, NAA20, IRF6, NSUN7, RPL17, TOPORS, AIMP2, RPL27, CLDND2, TYSND1, MPC2, GUCY1A1, OGA, KLHL22, UPK3B, DMD, RPL29, RPS6KA6, CEPT1, SPECC1, IL31RA, HACL1, UAP1, MARK4, UBAP2L, RPL7, SYTL4, CCDC14, NAPB, ERI2, GALNT1, NUPR2, TMC5, NBR1, VAMP8, RNF146, TLN1, SDHAF2, CADPS2, RERE, LDLR

Column: IMT2-4-e70014-s001.xlsx-S3-Unnamed_1
Genes (271): AK4, TNFRSF13B, MOB4, SETMAR, ELK4, MRPS16, BRD4, ERVFRD-1, FAR2, ADPRHL1, MRPS31, DBNDD2, INO80C, PSPH, GFRA2, RPS6, SCAF8, LRRK2, SLC4A5, ZNF335, RNF148, YBX3, RAB27A, CHD6, SUGT1, MCAM, DCUN1D3, TIGD1, LRIG1, TM7SF2, SCARF2, RXYLT1, HPS1, COLQ, ABCD4, CHFR, PSPN, VN1R1, WDR11, TBCA, PHKG1, TTC33, DNM1, STRBP, HERC2, GTF2H1, ZNF444, LEPROTL1, LRRC37A3, CROCC, LAD1, ADGRE2, SLC37A2, ZFAT, CCDC59, C1QTNF6, CDK11A, ANOS1, PPP4R2, MYCBP2, ARFGAP3, DNAAF4, UPK3B, SASH1, MAGEB17, TMEM120A, INSL6, PTPN9, PLD6, MPST, COL8A1, TRIM23, POLR3G, POLA2, EFCAB3, PAQR6, CFAP53, B4GALT5, SYNE1, SRPK2, ZNF721, ASL, ZNF469, TOP2B, UBE2Q2, ELOVL1, LRATD2, STK11IP, LRRC17, DDIT3, OMA1, SYNJ1, HDHD5, ADCY10, ORAI3, PARL, NRDC, F11R, FBXO10, IQCN, SUMF2, TCEA1, RD3, RAD50, PTRH2, SMG1, TMEM179B, FADS2, DCAF8, DDX3X, ANKDD1A, SLC33A2, FBLN1, ZNF180, BCL7A, SNRPB, CIDEC, GUSB, PI4KA, TXN2, WHAMM, CCP110, EFCAB5, NOTCH3, IMPA1, IL11RA, MYO9A, SCAPER, ZNF200, DNASE1L2, SCGB2B2, PRMT2, CDC42EP2, LRRC37A, EQTN, TMPRSS5, SGCD, SIX5, KRABD1, HDAC4, APMAP, POLR2J2, ZNF253, YAP1, FAM161B, NAT14, DNAH1, ARL17B, LTB4R, LOXL2, RBBP4, CLSTN1, SAXO4, FAAH, COQ6, ARL4A, RPL19, QDPR, DDX17, CREB3L4, ST3GAL3, FTCD, DDR2, PAQR5, DOCK3, PBX3, PCP4, C3orf62, SEC31B, INTS4, HDHD2, CSPG4, TPTE2, TBX19, BCL11A, TNFRSF1A, IGLL1, ATP6V0A2, MTMR3, DNAJB12, SLC25A16, ACADL, EXOC3L2, KPNA2, ETFB, TECTA, NUMBL, HOXB4, ZNF626, ITIH4, ARHGAP28, RFFL, C8orf89, PCNT, CCDC13, CCN5, PRKCB, B3GNT2, UCN2, MYO18A, CAMTA2, PERP, AKAP9, EPG5, GOLGA3, MED9, RPLP1, ARHGEF17, NUDT3, PLXDC2, CSTPP1, NAP1L1, ZNF638, GJC3, FAM43A, NCOA4, PMS2, LEAP2, MMRN2, SUZ12, ZC3H11A, RNF135, AMH, LRRC49, RIMS2, URGCP-MRPS24, APLF, KCNMB1, MID1, PRR22, VAMP5, SETX, TOPORS, PSME4, FCRL5, TAF2, CTNND1, C1orf74, ITGA3, P4HA1, AIFM2, SIPA1L1, SERPINH1, PDLIM2, DMD, CCDC30, STAG3, BCAP29, SLC25A6, DLX5, KIF27, MINAR1, ZKSCAN5, MTHFD1L, FARSB, WTIP, RIGI, DNA2, EMILIN1, SLC15A2, CHN2, SPRTN, DSCAML1, RERE, BSCL2, KMT5A, GOLGB1, PRR5L, TRIM61, RDH5, RALGPS1

Column: IMT2-4-e70014-s001.xlsx-S3-Unnamed_8
Genes (274): TMEM33, HIGD1A, SLC35E2B, MIDEAS, ZNF772, SSH2, IRF6, DMC1, SMC1B, CHRM1, COQ8B, MYO18A, NGRN, PRPF8, AKAP13, GUSB, TAF6L, BOLA2B, TNS1, SCNN1A, PPHLN1, ERCC6L2, PRKAA1, IL3RA, RAB6C, CCDC15, RAD51D, RBPMS, PLEKHO2, PPP6R2, ACOT9, CLDND2, FARSB, SLC9A3, BPTF, UPK3B, RNF125, ZNF699, TMC5, URGCP, CACNA1C, E4F1, DUS4L, LTN1, IGSF5, DUSP5, RAB3B, PIAS1, HNRNPUL2, YARS2, SF3A2, PPP1R12B, CD5, SERPINH1, DUS3L, MSMB, SPATC1L, ZNF662, FKBP1C, MPHOSPH10, HSPE1, ANKRD12, ABCG1, BLOC1S1, ACP1, BCL7C, GTF2F1, NSUN4, RPL7, ENTPD5, CCT6A, SLC1A1, TYSND1, PDCD6IP, ERV3-1, HACL1, CATSPERB, RECQL4, GRPR, DCTN1, AASS, GKAP1, ERI2, CKS1B, STAT2, PACSIN2, MPC2, RPL26, TOPORS, TBCEL, BCLAF1, GALT, SLC10A5, ZNF628, ECD, ASNS, TIAM2, ASL, PTPN2, HILPDA, DHX29, VPS51, AZGP1, RPL17, NAA20, DMD, FBXO42, NKAIN1, STYXL1, SYTL4, TMX2, COL4A1, WDR70, TTC19, SIGLEC8, POU2F3, MANBA, JUND, TSTD1, TMEM101, LYPLA1, CSPG4, RNF123, EAF2, ZW10, ABCA10, TOMM5, OGA, LRIG1, HNRNPA1L2, TRIM61, NBR1, NPDC1, COQ7, PAQR5, RPL27, ARL4A, FOXRED2, RPS10, CAPZB, CEPT1, SNUPN, CD2AP, TMED3, COX20, GXYLT2, PRXL2B, CADPS2, UBE2Q2, KDM4A, SFT2D2, SLC7A5, DSCC1, CPNE4, SMG5, QPRT, TMSB4Y, ZSCAN31, EMC3, KSR1, CHFR, CHCHD2, IGFL3, NUP160, GLYCTK, ZDHHC3, UBAP2L, TLN1, NAPB, RAB3IP, ZNF605, EVC, FKBP7, MRPS31, KIF1C, RPS6KA6, DMPK, EIF5A2, ENTPD4, KLHL22, OTUB1, CCDC7, UAP1, MED8, HIC2, ACSS1, LDLR, DTX2, PSTPIP2, RERE, GALNT1, CTNNBIP1, NF1, SYS1, GPR160, LRRC49, NUPR2, ADAP2, DCUN1D2, RNF146, PDXK, SLC25A16, SDHAF2, AIG1, MARK4, SAMD5, SUGT1, AGO4, MED13L, CREB3L1, CEMIP, PNO1, MBD1, UBE2D2, KANSL1L, ADGRL1, PGAM2, CTPS2, USP4, TCFL5, RPL3L, EIF4E, UBA2, CDC50A, DUSP18, TLE3, ZBTB7A, PPCS, CPVL, SPECC1, SLC22A23, VAMP8, FEN1, SUMF1, FBXL19, SLC45A3, SLC23A1, PEX19, NDUFB8, LDLRAD3, ZNF155, XKR6, TCTN2, IL31RA, ANO7, ZNF343, INCA1, COMMD1, TMC3, POLA2, HERPUD1, CEACAM20, RARB, AIMP2, CCDC127, RBAK, PMS2, CARMIL1, NSUN7, MALRD1, TACSTD2, TMEM45B, MUSTN1, UQCRQ, KATNAL2, FLCN, CCDC14, ATP6V1C1, FXYD6-FXYD2, GUCY1A1, RPL29, MOB3B, COL7A1, CFAP300

Column: IMT2-4-e70014-s001.xlsx-S3-Unnamed_9
Genes (269): EMILIN1, ERVFRD-1, DCAF8, MTHFD1L, CHN2, RD3, LRRC49, MRPS16, APMAP, MINAR1, P4HA1, SNRPB, IGLL1, WHAMM, WTIP, PERP, SPRTN, SYNJ1, GOLGA3, FADS2, SUZ12, COLQ, COL8A1, AIFM2, FAM43A, LRRC17, RNF148, PRR22, CAMTA2, RNF135, RBBP4, ANOS1, FTCD, B3GNT2, ZC3H11A, OMA1, ITIH4, MRPS31, RFFL, C8orf89, INSL6, C3orf62, SERPINH1, STRBP, TRIM61, IMPA1, SCGB2B2, FARSB, DOCK3, DNA2, RALGPS1, PARL, PI4KA, HPS1, F11R, GFRA2, YAP1, NOTCH3, ZNF444, ST3GAL3, RIMS2, DDX17, MTMR3, SCARF2, TM7SF2, TNFRSF13B, LOXL2, FAR2, CCDC30, ZNF200, RDH5, CROCC, PMS2, DMD, DSCAML1, YBX3, DDIT3, DCUN1D3, CDK11A, CSPG4, MYCBP2, FBXO10, MED9, AMH, AKAP9, MAGEB17, ITGA3, KPNA2, DLX5, DNASE1L2, PBX3, NUDT3, TPTE2, ATP6V0A2, KRABD1, FBLN1, KIF27, GOLGB1, CREB3L4, MID1, TOPORS, TNFRSF1A, MOB4, RAB27A, ZNF469, NAP1L1, ADPRHL1, HDAC4, ARHGAP28, SCAPER, TOP2B, FAM161B, GUSB, PDLIM2, ADCY10, ELOVL1, TRIM23, SLC25A6, TTC33, ORAI3, SETMAR, TXN2, ARHGEF17, SRPK2, SYNE1, POLA2, SUMF2, SUGT1, TMEM120A, PPP4R2, RIGI, ETFB, CDC42EP2, MYO9A, CLSTN1, HERC2, TBX19, FCRL5, NRDC, RPL19, DNM1, LEAP2, SETX, DNAAF4, TIGD1, RERE, HOXB4, PAQR5, NAT14, BCL11A, DDX3X, UPK3B, SMG1, POLR3G, STAG3, BSCL2, PLD6, MPST, IQCN, UCN2, CCDC59, ZNF335, PTRH2, ARFGAP3, ZNF253, ARL17B, EPG5, PSPN, PHKG1, PCP4, VN1R1, VAMP5, ZNF638, SIPA1L1, QDPR, LRRC37A, ADGRE2, CCN5, RPLP1, POLR2J2, DNAJB12, LRATD2, URGCP-MRPS24, RAD50, EFCAB3, SCAF8, PLXDC2, B4GALT5, ELK4, INTS4, APLF, KCNMB1, PCNT, SGCD, HDHD5, NCOA4, TAF2, GTF2H1, FAAH, CIDEC, KMT5A, BCAP29, ZNF506, CSTPP1, PAQR6, LTB4R, SLC25A16, BRD4, LRRC37A3, CCP110, INO80C, CHFR, MMRN2, NUMBL, TMEM179B, SLC37A2, CTNND1, GJC3, ZNF180, TECTA, DDR2, PSME4, SASH1, TCEA1, PTPN9, WDR11, PRKCB, SLC4A5, UBE2Q2, ASL, HDHD2, EFCAB5, PRR5L, PSPH, RPS6, LAD1, SLC33A2, IL11RA, C1QTNF6, C1orf74, LEPROTL1, SLC15A2, PRMT2, DBNDD2, TBCA, EQTN, ZNF721, LRRK2, ANKDD1A, ZKSCAN5, CHD6, ACADL, SEC31B, CFAP53, TMPRSS5, SIX5, BCL7A, COQ6, AK4, STK11IP, SAXO4, ABCD4, DNAH1, LRIG1, RXYLT1, ZFAT, CCDC13, MCAM, ARL4A

Column: IMT2-4-e70014-s001.xlsx-S8-Unnamed_1
Genes (5): IL6, MRC1, CD69, ARG1, CD86
